Paper: PMC11506606
Source: Rummagene, which extracts columns of genes from supplementary tables. Genes are given as human symbols even where the study used another organism, and not in the table's order.

Column: cells-13-01686.nxml-Table_1-Biomarker_Class
Genes (12): CMPK2, HERC5, IFI44, IFI6, IFIT1, IFIT3, OAS1, OAS2, PLSCR1, RSAD2, USP18, XAF1
